Paper: PMC6162650
Source: Rummagene, which extracts columns of genes from supplementary tables. Genes are given as human symbols even where the study used another organism, and not in the table's order.

Column: genes-09-00424.nxml--Gene_ID
Caption: had the highest accuracy. Finally, six age-related hypomethylated or hypermethylated CpG sites were determined (**Table 3**)  Information of 6 selected age-related CpG sitesEDARADDNHLRC1ASPALAG3SCGNCSNK1D
Genes (6): ASPA, CSNK1D, EDARADD, LAG3, NHLRC1, SCGN
